Paper: PMC11481869
Gene lists read by software from the paper's tables and supplementary files (Rummagene). Names were converted to human gene symbols, whatever the organism studied; row order is not kept.

Column: mbio.00240-24-s0001.xlsx-In_at_least_1_condition-Gene_Symbol
Genes (164): ABCB1 ADRA1B AFF3 AKR1C3 ALPP ALS2CL ANO2 APOL6 ARC ARG2 ARRB1 AVPI1 B3GALT5 BCL3 BDH1 BIRC3 BOC CACNA2D4 CAPN6 CARD11 CARD6 CCDC62 CCL26 CCN1 CCN2 CD163L1 CD274 CFAP58 CLDN1 CNTNAP1 COL13A1 COL4A4 CRACDL CRIM1 CSF1 CTSL CXCL16 CXCL8 CYP24A1 CYP4F11 DCLK1 DENND2C DGKG DNM3 DTX4 EEPD1 EFR3B ELAPOR1 EML1 ENG EPAS1 ERG FAS FGF1 FGF5 FZD5 GAB2 GBP2 GCAT GDPD1 GEM GFOD1 GJB3 GNAL GNG11 GPR155 GRAMD1B GRAMD2B HBEGF HK2 HSPB8 IGFBP4 IL1RAP IL27RA INPP1 IRF8 ITGA2 ITPR1 KCNJ8 KCNQ3 KIRREL3 LETM2 LONRF2 LPXN LYSMD2 MAFF MAFK MAP3K7CL MAP3K8 MARCHF4 MCRIP2 MS4A15 MTARC1 MYC MYO7B NCEH1 NCF2 NEK10 NIPAL4 NLRP5 NR4A3 PAPPA PAPPA2 PAQR5 PCDH7 PDLIM3 PDZD2 PKD1L2 PLAU PLEKHA7 PPARG PPARGC1B PPM1E PPM1K PRKCE PRRG4 PSG4 PTHLH PTPRR RELB SCEL SERPINB7 SGSH SLAMF7 SLC12A8 SLC16A7 SLC25A45 SLC29A3 SLC35E4 SLC39A8 SLC43A1 SLC43A3 SLC7A8 SLCO4A1 SMAGP SMIM10 SMIM29 SP140 SPHK1 SPTB SYPL2 SYTL3 TAP1 TGFBR3 TGM1 TGM2 TMCC2 TMEM154 TMEM158 TMEM38A TMT1A TNFAIP3 TNFRSF9 TRANK1 TRIB3 TRIM29 TRIM36 TRIML2 VAMP1 VGLL3 WT1 WWC1 XIRP1 ZNF114

Column: mbio.00240-24-s0001.xlsx-Conserved_WT_S79A_and_H71R-Gene_Symbol
Genes (25): ABCB1 BIRC3 CARD11 CD163L1 COL13A1 CXCL8 CYP4F11 DCLK1 EML1 GCAT GFOD1 GJB3 IL1RAP ITPR1 LETM2 NLRP5 NR4A3 PCDH7 PRKCE PSG4 SMIM10 SP140 SYPL2 SYTL3 TRIML2

Column: mbio.00240-24-s0001.xlsx-Conserved_WT_and_S79A-Gene_Symbol
Genes (19): ADRA1B ALS2CL ARG2 CFAP58 CLDN1 EPAS1 FGF5 HK2 HSPB8 KIRREL3 MAP3K7CL MARCHF4 MYC NCEH1 PLAU PRRG4 SLC35E4 SLCO4A1 WT1

Column: mbio.00240-24-s0001.xlsx-Conserved_WT_and_H71R-Gene_Symbol
Genes (7): APOL6 GBP2 GEM MYO7B PPARGC1B SLC43A1 TRANK1

Column: mbio.00240-24-s0001.xlsx-Conserved_H71R_and_S79A-Gene_Symbol
Genes (24): AFF3 AKR1C3 ANO2 ARRB1 AVPI1 COL4A4 CXCL16 DTX4 ELAPOR1 FAS FZD5 GAB2 GDPD1 GPR155 LONRF2 MS4A15 NEK10 PLEKHA7 PPM1E PTHLH SPTB TGM2 XIRP1 ZNF114

Column: mbio.00240-24-s0001.xlsx-WT_only-Gene_Symbol
Genes (40): ARC B3GALT5 BDH1 CACNA2D4 CCN1 CCN2 CD274 CSF1 DGKG DNM3 EEPD1 EFR3B ERG GRAMD1B IRF8 ITGA2 KCNQ3 LPXN MAFF MCRIP2 MTARC1 NCF2 PAPPA PAPPA2 PPM1K PTPRR RELB SERPINB7 SGSH SLAMF7 SLC16A7 SLC39A8 SLC43A3 SMAGP SPHK1 TMEM154 TNFAIP3 TNFRSF9 TRIB3 VGLL3

Column: mbio.00240-24-s0001.xlsx-S79A_only-Gene_Symbol
Genes (18): CAPN6 CRIM1 DENND2C ENG FGF1 GNG11 HBEGF IGFBP4 INPP1 LYSMD2 MAFK PAQR5 PDZD2 SCEL SMIM29 TAP1 TRIM29 WWC1

Column: mbio.00240-24-s0001.xlsx-H71R_only-Gene_Symbol
Genes (31): ALPP BCL3 BOC CARD6 CCDC62 CCL26 CNTNAP1 CRACDL CTSL CYP24A1 GNAL GRAMD2B IL27RA KCNJ8 MAP3K8 NIPAL4 PDLIM3 PKD1L2 PPARG SLC12A8 SLC25A45 SLC29A3 SLC7A8 TGFBR3 TGM1 TMCC2 TMEM158 TMEM38A TMT1A TRIM36 VAMP1

Column: mbio.00240-24-s0002.xlsx-In_at_least_1_condition-Gene_Symbol
Genes (154): ABCB9 ABLIM3 ADGRL3 AGAP2 AHNAK2 ALDOC ARHGAP28 ARHGAP29 BBOF1 BHLHE41 BLACAT1 BMF C6orf15 CACNA1G CACNG7 CAVIN2 CD34 CDH11 CDKN1B CLMP CNTN1 COL11A1 COL3A1 CREB3L1 CSGALNACT1 CXCL14 CYS1 DBP DCHS2 DDIT4 DHRS2 DNAH5 DNAJC15 DPYSL3 DRD1 EBF1 EDN2 ENC1 EPHA4 EPHA5 FMNL2 FOXO6 FOXS1 GASK1B GCNT1 GDF11 GLI1 GPC1 GPER1 GUCY1A2 H1-0 H1-10 H1-2 H2AC11 H2AC6 H2BC11 H2BC5 H4C8 HAS2 HECW2 HMGA2 HRK ID3 IFT70A IGFBP5 ITGB3 JAKMIP2 KCNK1 KCNMA1 KIAA1210 KRT75 L1CAM LCTL LMCD1 LRIG3 MAF MARCKSL1 MBNL3 MEIS1 MFAP2 MFSD2A MN1 MOXD1 MUC15 MXD3 MYCL NES NFATC2 NOS1 NPHP1 NPTXR NRP1 NRXN3 OLFML2A OSBPL10 PCDHB13 PCDHB8 PCLO PDE4B PDZRN3 PGM5 PHLDA1 PKIB PLD5 PLEKHG1 POGLUT1 POTEF PPM1H PRICKLE1 PRR16 PRRT2 PRTG PTP4A3 RAB11FIP4 RASSF4 RCAN2 RGS16 RNF150 RNF217 ROR1 SDK1 SEMA3A SEMA3C SESN3 SGK1 SH3TC2 SLC12A7 SLC2A12 SLC4A8 SMOC1 SNAI2 SORBS2 SOX5 SOX6 SOX9 SPEF2 SSBP2 SSPN STRA6 TBC1D23 TEF TMEM200A TNFRSF11B TSPAN13 TUBA1A VAT1L VWA5B2 XDH YPEL1 ZNF503 ZNF521 ZNF608 ZXDA ZXDB

Column: mbio.00240-24-s0002.xlsx-Conserved_WT_S79A_and_H71R-Gene_Symbol
Genes (34): ABCB9 ADGRL3 ARHGAP28 BLACAT1 CD34 CREB3L1 CXCL14 DRD1 FMNL2 FOXS1 GDF11 H1-0 H2AC6 H4C8 HAS2 IGFBP5 L1CAM LCTL MYCL NES NOS1 NPTXR OLFML2A PHLDA1 PRICKLE1 PRR16 RAB11FIP4 ROR1 SGK1 SMOC1 SOX6 SSBP2 SSPN TUBA1A

Column: mbio.00240-24-s0002.xlsx-Conserved_WT_and_S79A-Gene_Symbol
Genes (13): BMF CSGALNACT1 EDN2 ENC1 GLI1 GUCY1A2 RASSF4 RCAN2 SLC2A12 VWA5B2 YPEL1 ZNF503 ZNF521

Column: mbio.00240-24-s0002.xlsx-Conserved_WT_and_H71R-Gene_Symbol
Genes (5): C6orf15 EBF1 H2BC5 SH3TC2 TSPAN13

Column: mbio.00240-24-s0002.xlsx-Conserved_H71R_and_S79A-Gene_Symbol
Genes (16): AGAP2 CNTN1 CYS1 DNAH5 DPYSL3 H1-2 HECW2 LRIG3 NRP1 PLD5 RGS16 SEMA3A SOX5 TBC1D23 TMEM200A TNFRSF11B

Column: mbio.00240-24-s0002.xlsx-WT_only-Gene_Symbol
Genes (30): AHNAK2 ARHGAP29 CACNA1G CACNG7 DBP DHRS2 DNAJC15 FOXO6 H1-10 H2AC11 H2BC11 JAKMIP2 KIAA1210 LMCD1 MAF MARCKSL1 MEIS1 MN1 MUC15 MXD3 NRXN3 OSBPL10 PCDHB8 PCLO SESN3 SLC12A7 SLC4A8 ZNF608 ZXDA ZXDB

Column: mbio.00240-24-s0002.xlsx-S79A_only-Gene_Symbol
Genes (23): ALDOC BBOF1 BHLHE41 CDKN1B CLMP GCNT1 GPER1 HRK IFT70A MBNL3 MFSD2A NFATC2 NPHP1 PCDHB13 PDE4B POTEF PPM1H PRRT2 PTP4A3 RNF217 SPEF2 TEF VAT1L

Column: mbio.00240-24-s0002.xlsx-H71R_only-Gene_Symbol
Genes (32): ABLIM3 CAVIN2 CDH11 COL11A1 COL3A1 DCHS2 DDIT4 EPHA4 EPHA5 GASK1B GPC1 HMGA2 ID3 ITGB3 KCNK1 KCNMA1 KRT75 MFAP2 MOXD1 PDZRN3 PGM5 PKIB PLEKHG1 POGLUT1 PRTG RNF150 SDK1 SEMA3C SNAI2 SORBS2 SOX9 XDH
